Paper: PMC10776601 (part 2 of 47)
Source: Rummagene, which extracts columns of genes from supplementary tables. Genes are given as human symbols even where the study used another organism, and not in the table's order.

Column: 41598_2024_51427_MOESM8_ESM.xlsx-1_Upreg_shMfn1TMZ_vs_shMfn1DMSO-Unnamed_81
Caption: Supplementary Dataset S4B
Genes (7): ACTR3, ISG15, PGM2, PLTP, PTPN23, RAB7A, UBA1

Column: 41598_2024_51427_MOESM8_ESM.xlsx-1_Upreg_shMfn1TMZ_vs_shMfn1DMSO-Unnamed_82
Caption: Supplementary Dataset S4B
Genes (7): ACTR2, ALAD, ARPC5, CA6, MYH10, P4HB, RAB1A

Column: 41598_2024_51427_MOESM8_ESM.xlsx-1_Upreg_shMfn1TMZ_vs_shMfn1DMSO-Unnamed_83
Caption: Supplementary Dataset S4B
Genes (7): CALR, CLASP1, CTSO, NCBP1, PGLS, SEC23A, TUBB4B

Column: 41598_2024_51427_MOESM8_ESM.xlsx-1_Upreg_shMfn1TMZ_vs_shMfn1DMSO-Unnamed_84
Caption: Supplementary Dataset S4B
Genes (7): BCAP31, CASP8, DCXR, GUSB, MAPK14, RPL12, SEC24C

Column: 41598_2024_51427_MOESM8_ESM.xlsx-1_Upreg_shMfn1TMZ_vs_shMfn1DMSO-Unnamed_85
Caption: Supplementary Dataset S4B
Genes (7): CAPZB, CPPED1, CUL4B, MCAM, PGM1, PPP2R5D, USO1

Column: 41598_2024_51427_MOESM8_ESM.xlsx-1_Upreg_shMfn1TMZ_vs_shMfn1DMSO-Unnamed_86
Caption: Supplementary Dataset S4B
Genes (6): AP1G1, ATOX1, DCTN3, FN1, IDH3A, PSMA3

Column: 41598_2024_51427_MOESM8_ESM.xlsx-1_Upreg_shMfn1TMZ_vs_shMfn1DMSO-Unnamed_87
Caption: Supplementary Dataset S4B
Genes (6): CBR1, PFKL, PSMA4, PTPN11, RPS27L, TIMP2

Column: 41598_2024_51427_MOESM8_ESM.xlsx-1_Upreg_shMfn1TMZ_vs_shMfn1DMSO-Unnamed_88
Caption: Supplementary Dataset S4B
Genes (6): ARPC5, CANX, DCXR, GNPDA1, MAT2B, PGM2

Column: 41598_2024_51427_MOESM8_ESM.xlsx-1_Upreg_shMfn1TMZ_vs_shMfn1DMSO-Unnamed_89
Caption: Supplementary Dataset S4B
Genes (6): ARPC2, MAPK14, NAPG, SLC25A5, SORD, TIMP1

Column: 41598_2024_51427_MOESM8_ESM.xlsx-1_Upreg_shMfn1TMZ_vs_shMfn1DMSO-Unnamed_90
Caption: Supplementary Dataset S4B
Genes (6): AKR1A1, GUSB, HSPE1, PSMB6, SLC25A4, VAPA

Column: 41598_2024_51427_MOESM8_ESM.xlsx-1_Upreg_shMfn1TMZ_vs_shMfn1DMSO-Unnamed_91
Caption: Supplementary Dataset S4B
Genes (6): ABHD14B, CTSD, MOV10, PSMB7, RAB7A, TOLLIP

Column: 41598_2024_51427_MOESM8_ESM.xlsx-1_Upreg_shMfn1TMZ_vs_shMfn1DMSO-Unnamed_92
Caption: Supplementary Dataset S4B
Genes (6): CXCL10, GANAB, PPP2R5D, PRKG1, QPCT, SEC23A

Column: 41598_2024_51427_MOESM8_ESM.xlsx-1_Upreg_shMfn1TMZ_vs_shMfn1DMSO-Unnamed_93
Caption: Supplementary Dataset S4B
Genes (6): ANLN, CAMK2D, CAPZA1, PGM1, PSMB5, PTGR2

Column: 41598_2024_51427_MOESM8_ESM.xlsx-1_Upreg_shMfn1TMZ_vs_shMfn1DMSO-Unnamed_94
Caption: Supplementary Dataset S4B
Genes (6): CAPZA2, CTSB, GMDS, ROCK1, SUMF2, TF

Column: 41598_2024_51427_MOESM8_ESM.xlsx-1_Upreg_shMfn1TMZ_vs_shMfn1DMSO-Unnamed_95
Caption: Supplementary Dataset S4B
Genes (6): ACTC1, ACTR3, DARS1, GNA11, LCN2, SRC

Column: 41598_2024_51427_MOESM8_ESM.xlsx-1_Upreg_shMfn1TMZ_vs_shMfn1DMSO-Unnamed_96
Caption: Supplementary Dataset S4B
Genes (6): ARPC2, CAP1, HADHB, PSMB1, ROCK2, UBA3

Column: 41598_2024_51427_MOESM8_ESM.xlsx-1_Upreg_shMfn1TMZ_vs_shMfn1DMSO-Unnamed_97
Caption: Supplementary Dataset S4B
Genes (6): ACTR2, MAN2B1, RPL12, UGDH, UGGT1, VAPA

Column: 41598_2024_51427_MOESM8_ESM.xlsx-1_Upreg_shMfn1TMZ_vs_shMfn1DMSO-Unnamed_98
Caption: Supplementary Dataset S4B
Genes (5): ANXA1, AXL, PSMA3, RPS27L, SNCA

Column: 41598_2024_51427_MOESM8_ESM.xlsx-1_Upreg_shMfn1TMZ_vs_shMfn1DMSO-Unnamed_99
Caption: Supplementary Dataset S4B
Genes (5): ANXA2, GNAQ, GSN, HSD17B4, PSMA4

Column: 41598_2024_51427_MOESM8_ESM.xlsx-1_Upreg_shMfn1TMZ_vs_shMfn1DMSO-Unnamed_100
Caption: Supplementary Dataset S4B
Genes (5): GNB2, PKM, PPP2R5D, PRELP, TUBB4B

Column: 41598_2024_51427_MOESM8_ESM.xlsx-1_Upreg_shMfn1TMZ_vs_shMfn1DMSO-Unnamed_101
Caption: Supplementary Dataset S4B
Genes (5): B3GNT2, CAPZA1, GNB1, PSMB6, SERPINB6

Column: 41598_2024_51427_MOESM8_ESM.xlsx-1_Upreg_shMfn1TMZ_vs_shMfn1DMSO-Unnamed_102
Caption: Supplementary Dataset S4B
Genes (5): BLVRB, CAPZA2, CDC42, P4HB, VAMP8

Column: 41598_2024_51427_MOESM8_ESM.xlsx-1_Upreg_shMfn1TMZ_vs_shMfn1DMSO-Unnamed_103
Caption: Supplementary Dataset S4B
Genes (5): ALDOC, ENAH, POMK, PSMB7, VIM

Column: 41598_2024_51427_MOESM8_ESM.xlsx-2_Downreg_shMfn1TMZvsshMfn1DMSO-Genes
Caption: Supplementary Dataset S4B
Genes (43): ANP32A, APOA1, APOE, CA14, CD63, CDH2, CLSTN1, DCT, ENPP2, FBLN1, FEN1, FTH1, GPC1, H1-4, H2AC20, H2AZ2, H2BC9, HMGB1, HNRNPF, HSPA9, IFI30, ITGA4, LRRC4B, MGAT5, MMP14, NOP2, PCNA, PMEL, PTGDS, PYGB, RAN, RPS14, RPS27A, RPS7, SDCBP, SNRPD2, SRSF2, STMN1, TBCA, TFRC, TSG101, UBE2I, UNC5C

Column: 41598_2024_51427_MOESM8_ESM.xlsx-2_Downreg_shMfn1TMZvsshMfn1DMSO-Unnamed_9
Caption: Supplementary Dataset S4B
Genes (36): ANP32A, APOA1, APOE, CD63, CLSTN1, ENPP2, FBLN5, FEN1, FTH1, GPC1, H1-1, H1-4, H2AC20, H2AZ2, H2BC26, H2BC9, HMGB1, HMGB2, HNRNPF, IGFBP4, ITGA4, MGAT5, NOP2, PCNA, PYGB, RAN, RPS25, RPS27A, RPS5, RPS7, SRSF2, STMN1, TFRC, TSG101, TYRP1, UBE2I

Column: 41598_2024_51427_MOESM8_ESM.xlsx-2_Downreg_shMfn1TMZvsshMfn1DMSO-Unnamed_10
Caption: Supplementary Dataset S4B
Genes (28): APOA1, APOE, CD63, CLSTN1, FAM3C, FBLN1, FEN1, FTH1, GPC1, H1-2, H1-4, H2AC20, H2AZ2, H2BC26, HMGB1, HMGB2, NOP2, PCNA, RAN, RPL22, RPS16, RPS27A, RPS5, RPS7, SDCBP, SRSF2, TSG101, UBE2I

Column: 41598_2024_51427_MOESM8_ESM.xlsx-2_Downreg_shMfn1TMZvsshMfn1DMSO-Unnamed_11
Caption: Supplementary Dataset S4B
Genes (24): APOA1, APOE, CLSTN1, FBLN5, FTH1, H1-1, H2AC20, H2BC26, HMGB1, IFI30, PCNA, PTGDS, RAN, RPL22, RPS14, RPS19, RPS27A, RPS5, RPS7, SDCBP, SNRPD2, TFRC, TYRP1, UBE2I

Column: 41598_2024_51427_MOESM8_ESM.xlsx-2_Downreg_shMfn1TMZvsshMfn1DMSO-Unnamed_12
Caption: Supplementary Dataset S4B
Genes (25): APOE, CDH2, CLSTN1, FAM3C, H1-1, H1-2, H2AC20, HMGB1, HNRNPF, IFI30, IGFBP4, ITGA4, NOP2, PCNA, PDAP1, RAN, RPS14, RPS19, RPS25, RPS27A, RPS5, RPS7, SNRPD2, UBE2I, UNC5C

Column: 41598_2024_51427_MOESM8_ESM.xlsx-2_Downreg_shMfn1TMZvsshMfn1DMSO-Unnamed_13
Caption: Supplementary Dataset S4B
Genes (15): FTH1, H1-1, H1-2, H2AC20, HMGB1, IGFBP4, ITGA4, RPL22, RPS14, RPS16, RPS25, RPS27A, RPS5, RPS7, UBE2I

Column: 41598_2024_51427_MOESM8_ESM.xlsx-2_Downreg_shMfn1TMZvsshMfn1DMSO-Unnamed_14
Caption: Supplementary Dataset S4B
Genes (19): APOA1, CLSTN1, FAU, GPC1, H1-1, H1-2, H2AC20, HNRNPF, MGAT5, RAN, RPL22, RPS16, RPS25, RPS27A, RPS5, SDCBP, SNRPD2, TYRP1, UNC5C

Column: 41598_2024_51427_MOESM8_ESM.xlsx-2_Downreg_shMfn1TMZvsshMfn1DMSO-Unnamed_15
Caption: Supplementary Dataset S4B
Genes (17): APOA1, CLSTN1, FAU, H1-1, H1-2, H2AC20, H2BC26, NOP2, RPL22, RPL26, RPS14, RPS16, RPS19, RPS25, RPS27A, SNRPD2, STMN1

Column: 41598_2024_51427_MOESM8_ESM.xlsx-2_Downreg_shMfn1TMZvsshMfn1DMSO-Unnamed_16
Caption: Supplementary Dataset S4B
Genes (18): APOA1, APOE, DCT, FAU, GPC1, H1-2, PDAP1, RAN, RPL26, RPS13, RPS14, RPS16, RPS19, RPS27A, SDCBP, SNRPD2, SRSF2, TBCA

Column: 41598_2024_51427_MOESM8_ESM.xlsx-2_Downreg_shMfn1TMZvsshMfn1DMSO-Unnamed_17
Caption: Supplementary Dataset S4B
Genes (11): APOE, FAU, GPC1, HMGB1, MGAT5, RPL26, RPS13, RPS14, RPS19, RPS25, RPS27A

Column: 41598_2024_51427_MOESM8_ESM.xlsx-2_Downreg_shMfn1TMZvsshMfn1DMSO-Unnamed_18
Caption: Supplementary Dataset S4B
Genes (9): FAU, GPC1, HNRNPF, IFI30, MGAT5, RPS13, RPS16, RPS25, RPS27A

Column: 41598_2024_51427_MOESM8_ESM.xlsx-2_Downreg_shMfn1TMZvsshMfn1DMSO-Unnamed_19
Caption: Supplementary Dataset S4B
Genes (11): ENPP2, FAU, H1-4, H2BC26, MGAT5, RAN, RPL26, RPS13, RPS16, RPS19, RPS27A

Column: 41598_2024_51427_MOESM8_ESM.xlsx-2_Downreg_shMfn1TMZvsshMfn1DMSO-Unnamed_20
Caption: Supplementary Dataset S4B
Genes (9): CDH2, DCT, FAU, H2BC26, RPS13, RPS16, RPS27A, SNRPD2, SRSF2

Column: 41598_2024_51427_MOESM8_ESM.xlsx-2_Downreg_shMfn1TMZvsshMfn1DMSO-Unnamed_21
Caption: Supplementary Dataset S4B
Genes (7): CDH2, GPC1, H2BC26, RPL26, RPS13, RPS19, RPS27A

Column: 41598_2024_51427_MOESM8_ESM.xlsx-2_Downreg_shMfn1TMZvsshMfn1DMSO-Unnamed_22
Caption: Supplementary Dataset S4B
Genes (6): ENPP2, FAU, GPC1, H2BC9, RPS13, RPS19

Column: 41598_2024_51427_MOESM8_ESM.xlsx-2_Downreg_shMfn1TMZvsshMfn1DMSO-Unnamed_23
Caption: Supplementary Dataset S4B
Genes (5): H2AC20, H2AZ2, MGAT5, RPL26, RPS27A

Column: 41598_2024_51427_MOESM8_ESM.xlsx-2_Downreg_shMfn1TMZvsshMfn1DMSO-Unnamed_24
Caption: Supplementary Dataset S4B
Genes (5): APOE, H2AC20, RPL26, RPS13, UBE2I

Column: 41598_2024_51427_MOESM8_ESM.xlsx-2_Downreg_shMfn1TMZvsshMfn1DMSO-Unnamed_26
Caption: Supplementary Dataset S4B
Genes (5): APOE, FAU, PTGDS, RPS27A, RPS7

Column: 41598_2024_51427_MOESM4_ESM.xlsx-1_Upreg_shMfn1DMSO_vs_shScrDMSO-Genes
Caption: proteins and non-senescent cells (66 proteins) (P < 0.05) (Fig. 2a and Supplementary Dataset **S3**)  Supplementary Dataset S2B
Genes (32): ALDOC, ANP32A, AP2S1, CCT2, CCT6A, DUT, FKBP4, GALNT5, H1-4, H2AC21, HNRNPK, HSPA9, IDH1, KRT8, MDH1, NOP2, PARK7, PCNA, PPIL1, PSAT1, PSMB6, PYGB, RAN, RPL5, RPS14, RPS6, RPS9, SNRPD2, STIP1, TALDO1, TBCA, VCP

Column: 41598_2024_51427_MOESM4_ESM.xlsx-1_Upreg_shMfn1DMSO_vs_shScrDMSO-Unnamed_9
Caption: proteins and non-senescent cells (66 proteins) (P < 0.05) (Fig. 2a and Supplementary Dataset **S3**)  Supplementary Dataset S2B
Genes (27): ALDOC, CCT2, CCT5, CCT6A, FKBP4, H1-1, H1-4, H2AC21, HNRNPK, HSPA9, IDH1, KRT77, MDH1, PARK7, PCNA, PHGDH, PSMA1, PYGB, RPL30, RPL5, RPS17, RPS9, SNRPN, ST13, TALDO1, TKT, VCP

Column: 41598_2024_51427_MOESM4_ESM.xlsx-1_Upreg_shMfn1DMSO_vs_shScrDMSO-Unnamed_10
Caption: proteins and non-senescent cells (66 proteins) (P < 0.05) (Fig. 2a and Supplementary Dataset **S3**)  Supplementary Dataset S2B
Genes (26): ANP32A, AP2S1, CCT2, CCT5, FKBP4, GALNT5, H1-2, H2AC21, IDH1, KRT76, PARK7, PHF5A, PSMA1, PSPH, PYGB, RAN, RPL30, RPS5, RPS6, RPS9, ST13, STIP1, TALDO1, TBCA, TKT, VCP

Column: 41598_2024_51427_MOESM4_ESM.xlsx-1_Upreg_shMfn1DMSO_vs_shScrDMSO-Unnamed_11
Caption: proteins and non-senescent cells (66 proteins) (P < 0.05) (Fig. 2a and Supplementary Dataset **S3**)  Supplementary Dataset S2B
Genes (18): AP2S1, CCT2, CCT5, FKBP4, H1-1, H2AC21, HNRNPK, IDH1, NOP2, PCNA, PHGDH, RAN, RPL34, RPS16, RPS6, STIP1, TALDO1, VCP

Column: 41598_2024_51427_MOESM4_ESM.xlsx-1_Upreg_shMfn1DMSO_vs_shScrDMSO-Unnamed_12
Caption: proteins and non-senescent cells (66 proteins) (P < 0.05) (Fig. 2a and Supplementary Dataset **S3**)  Supplementary Dataset S2B
Genes (15): ALDOC, H1-2, HNRNPK, NOP2, PHGDH, PSMA1, RAN, RPL34, RPL36A, RPS19, RPS3A, RPS5, SNRPD2, TALDO1, VCP

Column: 41598_2024_51427_MOESM4_ESM.xlsx-1_Upreg_shMfn1DMSO_vs_shScrDMSO-Unnamed_13
Caption: proteins and non-senescent cells (66 proteins) (P < 0.05) (Fig. 2a and Supplementary Dataset **S3**)  Supplementary Dataset S2B
Genes (13): FUS, IDH1, PA2G4, PHGDH, PSMA1, PSMB6, RPL36A, RPS14, RPS19, RPS5, RPS6, SNRPD2, TKT

Column: 41598_2024_51427_MOESM4_ESM.xlsx-1_Upreg_shMfn1DMSO_vs_shScrDMSO-Unnamed_14
Caption: proteins and non-senescent cells (66 proteins) (P < 0.05) (Fig. 2a and Supplementary Dataset **S3**)  Supplementary Dataset S2B
Genes (14): ALDOC, H2AC21, IDH1, KRT8, NOP2, PARK7, PSMB6, RPL36A, RPS14, RPS17, RPS5, RPS6, SNRPB2, TKT

Column: 41598_2024_51427_MOESM4_ESM.xlsx-1_Upreg_shMfn1DMSO_vs_shScrDMSO-Unnamed_15
Caption: proteins and non-senescent cells (66 proteins) (P < 0.05) (Fig. 2a and Supplementary Dataset **S3**)  Supplementary Dataset S2B
Genes (11): AP2S1, PA2G4, PARK7, PSMB6, RPL36A, RPS14, RPS16, RPS17, RPS3A, RPS6, STIP1

Column: 41598_2024_51427_MOESM4_ESM.xlsx-1_Upreg_shMfn1DMSO_vs_shScrDMSO-Unnamed_16
Caption: proteins and non-senescent cells (66 proteins) (P < 0.05) (Fig. 2a and Supplementary Dataset **S3**)  Supplementary Dataset S2B
Genes (9): FKBP4, PSMB6, RPS14, RPS16, RPS17, RPS20, RPS3A, SNRPD2, TALDO1

Column: 41598_2024_51427_MOESM4_ESM.xlsx-1_Upreg_shMfn1DMSO_vs_shScrDMSO-Unnamed_17
Caption: proteins and non-senescent cells (66 proteins) (P < 0.05) (Fig. 2a and Supplementary Dataset **S3**)  Supplementary Dataset S2B
Genes (9): ALDOC, FAU, KRT77, RPS14, RPS16, RPS17, RPS19, RPS20, SNRPD2

Column: 41598_2024_51427_MOESM4_ESM.xlsx-1_Upreg_shMfn1DMSO_vs_shScrDMSO-Unnamed_18
Caption: proteins and non-senescent cells (66 proteins) (P < 0.05) (Fig. 2a and Supplementary Dataset **S3**)  Supplementary Dataset S2B
Genes (11): AP2S1, FAU, KRT76, PA2G4, RPL36, RPS13, RPS16, RPS17, RPS19, RPS20, SNRPD2

Column: 41598_2024_51427_MOESM4_ESM.xlsx-1_Upreg_shMfn1DMSO_vs_shScrDMSO-Unnamed_19
Caption: proteins and non-senescent cells (66 proteins) (P < 0.05) (Fig. 2a and Supplementary Dataset **S3**)  Supplementary Dataset S2B
Genes (8): FAU, PHGDH, PSMB6, RPL36, RPS13, RPS16, RPS19, RPS20

Column: 41598_2024_51427_MOESM4_ESM.xlsx-1_Upreg_shMfn1DMSO_vs_shScrDMSO-Unnamed_20
Caption: proteins and non-senescent cells (66 proteins) (P < 0.05) (Fig. 2a and Supplementary Dataset **S3**)  Supplementary Dataset S2B
Genes (10): AP2S1, EEF1D, FAU, PHGDH, PSPH, RPL36, RPL37A, RPS13, RPS14, RPS19

Column: 41598_2024_51427_MOESM4_ESM.xlsx-1_Upreg_shMfn1DMSO_vs_shScrDMSO-Unnamed_21
Caption: proteins and non-senescent cells (66 proteins) (P < 0.05) (Fig. 2a and Supplementary Dataset **S3**)  Supplementary Dataset S2B
Genes (7): FKBP4, PSMA1, RPL36, RPL37A, RPS13, RPS17, SNRPB2

Column: 41598_2024_51427_MOESM4_ESM.xlsx-1_Upreg_shMfn1DMSO_vs_shScrDMSO-Unnamed_22
Caption: proteins and non-senescent cells (66 proteins) (P < 0.05) (Fig. 2a and Supplementary Dataset **S3**)  Supplementary Dataset S2B
Genes (9): CCT5, HSPA9, PSAT1, RPL36, RPL37A, RPS13, RPS16, RPS20, RPS9

Column: 41598_2024_51427_MOESM4_ESM.xlsx-1_Upreg_shMfn1DMSO_vs_shScrDMSO-Unnamed_23
Caption: proteins and non-senescent cells (66 proteins) (P < 0.05) (Fig. 2a and Supplementary Dataset **S3**)  Supplementary Dataset S2B
Genes (8): CCT2, DUT, FAU, RPL36, RPL37A, RPS19, RPS20, RPS9

Column: 41598_2024_51427_MOESM4_ESM.xlsx-1_Upreg_shMfn1DMSO_vs_shScrDMSO-Unnamed_24
Caption: proteins and non-senescent cells (66 proteins) (P < 0.05) (Fig. 2a and Supplementary Dataset **S3**)  Supplementary Dataset S2B
Genes (11): AP2S1, FAU, MDH1, PPIL1, PSMA1, RPL36, RPS13, RPS20, RPS5, RPS9, ST13

Column: 41598_2024_51427_MOESM4_ESM.xlsx-1_Upreg_shMfn1DMSO_vs_shScrDMSO-Unnamed_25
Caption: proteins and non-senescent cells (66 proteins) (P < 0.05) (Fig. 2a and Supplementary Dataset **S3**)  Supplementary Dataset S2B
Genes (11): FAU, GALNT5, IDH1, PHGDH, RAN, RPL37A, RPS13, RPS20, RPS5, RPS6, SNRPN

Column: 41598_2024_51427_MOESM4_ESM.xlsx-1_Upreg_shMfn1DMSO_vs_shScrDMSO-Unnamed_26
Caption: proteins and non-senescent cells (66 proteins) (P < 0.05) (Fig. 2a and Supplementary Dataset **S3**)  Supplementary Dataset S2B
Genes (9): FAU, FUS, IDH1, RPL36, RPS13, RPS20, RPS3A, RPS5, RPS6

Column: 41598_2024_51427_MOESM4_ESM.xlsx-1_Upreg_shMfn1DMSO_vs_shScrDMSO-Unnamed_27
Caption: proteins and non-senescent cells (66 proteins) (P < 0.05) (Fig. 2a and Supplementary Dataset **S3**)  Supplementary Dataset S2B
Genes (7): AP2S1, FAU, HNRNPK, RPS13, RPS5, RPS6, TALDO1

Column: 41598_2024_51427_MOESM4_ESM.xlsx-1_Upreg_shMfn1DMSO_vs_shScrDMSO-Unnamed_28
Caption: proteins and non-senescent cells (66 proteins) (P < 0.05) (Fig. 2a and Supplementary Dataset **S3**)  Supplementary Dataset S2B
Genes (6): PSMA1, PSPH, RPS20, RPS3A, RPS6, TALDO1

Column: 41598_2024_51427_MOESM4_ESM.xlsx-1_Upreg_shMfn1DMSO_vs_shScrDMSO-Unnamed_29
Caption: proteins and non-senescent cells (66 proteins) (P < 0.05) (Fig. 2a and Supplementary Dataset **S3**)  Supplementary Dataset S2B
Genes (6): FAU, HNRNPK, RPL37A, RPS13, RPS3A, TBCA

Column: 41598_2024_51427_MOESM4_ESM.xlsx-1_Upreg_shMfn1DMSO_vs_shScrDMSO-Unnamed_30
Caption: proteins and non-senescent cells (66 proteins) (P < 0.05) (Fig. 2a and Supplementary Dataset **S3**)  Supplementary Dataset S2B
Genes (6): CCT6A, H1-1, H2AC21, PHF5A, PSMA1, RPS13

Column: 41598_2024_51427_MOESM4_ESM.xlsx-1_Upreg_shMfn1DMSO_vs_shScrDMSO-Unnamed_31
Caption: proteins and non-senescent cells (66 proteins) (P < 0.05) (Fig. 2a and Supplementary Dataset **S3**)  Supplementary Dataset S2B
Genes (5): H1-2, HNRNPK, PSAT1, RPL37A, RPS20

Column: 41598_2024_51427_MOESM4_ESM.xlsx-1_Upreg_shMfn1DMSO_vs_shScrDMSO-Unnamed_32
Caption: proteins and non-senescent cells (66 proteins) (P < 0.05) (Fig. 2a and Supplementary Dataset **S3**)  Supplementary Dataset S2B
Genes (5): FAU, H1-4, H2AC21, PSMA1, RPL37A

Column: 41598_2024_51427_MOESM4_ESM.xlsx-1_Upreg_shMfn1DMSO_vs_shScrDMSO-Unnamed_33
Caption: proteins and non-senescent cells (66 proteins) (P < 0.05) (Fig. 2a and Supplementary Dataset **S3**)  Supplementary Dataset S2B
Genes (6): ALDOC, EEF1D, FKBP4, PSMA1, RPL37A, RPS20

Column: 41598_2024_51427_MOESM4_ESM.xlsx-2_Downreg_shMfn1DMSOvsshScrDMSO-Genes
Caption: proteins and non-senescent cells (66 proteins) (P < 0.05) (Fig. 2a and Supplementary Dataset **S3**)  Supplementary Dataset S2B
Genes (137): ADAM17, ADAMTS4, ANGPT2, ANLN, ANXA1, ANXA2, APOD, APOE, APP, ARF6, ARPC1B, ARSA, ATP1B3, ATP6AP1, ATP6AP2, ATP6V1H, AZGP1, B2M, BOC, C1QBP, CA6, CANX, CD44, CD47, CD81, CD9, CDH2, CHMP2A, CHPF, CLSTN1, CLTA, CLTB, CNTFR, CST3, CSTB, CTSA, CTSL, CTSZ, CXCL10, CYB5A, DAG1, DCT, DCTN3, DNAJC3, ECI1, EIF3K, ENPP2, EPS8, ERO1A, ETFA, FARP1, FKBP9, FN1, FTH1, FZD7, GAA, GALNS, GALNT1, GFPT1, GLB1, GNG12, GOT2, GPD1, GPNMB, GRPEL1, GSTM5, GUSB, HEXB, HSPD1, IFNAR2, IL1RAP, ITGA6, KIF14, KIRREL1, LAMA4, LAMP2, LGALS3BP, LNPEP, LRP6, LTBP3, MAN2A1, MASP1, MBTPS1, MCAM, MDH2, MGAT4A, MINPP1, MOV10, MVB12B, MYL12A, MYL6, NAGLU, NCAM1, NPC2, NRCAM, NRP1, NRP2, NSF, OAT, OS9, P4HB, PCOLCE, PDCD6IP, PHB2, PLOD3, PLXND1, PMEL, PPT1, PROS1, RAB2A, RASA3, ROBO1, RPLP2, SCARB1, SDK1, SEC13, SEMA6A, SERPINE2, SLC1A5, SLC2A1, SLC3A2, SPARC, SQSTM1, SSBP1, ST3GAL4, STAM2, TCN2, TF, TIMP2, TINAGL1, TPM3, TTYH2, UNC5C, VAMP8, VDAC1, VPS4A, VPS4B

Column: 41598_2024_51427_MOESM4_ESM.xlsx-2_Downreg_shMfn1DMSOvsshScrDMSO-Unnamed_9
Caption: proteins and non-senescent cells (66 proteins) (P < 0.05) (Fig. 2a and Supplementary Dataset **S3**)  Supplementary Dataset S2B
Genes (125): ADAM17, ADAMTS1, ADAMTS4, ANXA1, APOD, APOE, APP, ARPC1B, ARSA, ATP1B3, ATP6AP1, ATP6V1H, B2M, B3GNT2, BOC, C1QBP, CA14, CANX, CD63, CD9, CDH13, CDH2, CHMP2A, CHPF, CHST12, CLSTN1, CLTA, CLTB, CNTFR, CPE, CRLF1, CSTB, CTSB, CTSD, CTSL, CTSO, CTSZ, CXCL10, CYB5A, DAG1, DCTN3, EXTL2, FARP1, FN1, FTH1, FZD7, GALNT1, GAS1, GLB1, GNG12, GOT2, GPD1, HEXA, HEXB, HSPD1, HSPE1, IDH3A, IFI30, IL1RAP, ITGA6, KIF14, KIRREL1, L1CAM, LAMA4, LAMB1, LNPEP, MAN2A1, MAP4K4, MBTPS1, MCAM, MDH2, MGAT5, MOGS, MVB12B, MYL6, NAALAD2, NAGLU, NCAM1, NPC2, NRCAM, NRP1, NRP2, NSF, OAT, OS9, P4HB, PCSK9, PDCD6IP, PHB2, PLOD2, PLTP, PLXNA1, PLXND1, PMEL, PPT1, PROS1, RASA3, ROBO1, RPL28, RPLP2, SCARB1, SEC13, SERPINC1, SERPINE2, SH3GL1, SLC1A5, SLC2A1, SPARC, SQSTM1, SSBP1, ST3GAL4, ST3GAL6, STAM2, SUMF1, TCN2, TF, TIMP1, TOLLIP, TPM2, TPR, TYRP1, UGGT1, VDAC1, VPS4A, VPS4B

Column: 41598_2024_51427_MOESM4_ESM.xlsx-2_Downreg_shMfn1DMSOvsshScrDMSO-Unnamed_10
Caption: proteins and non-senescent cells (66 proteins) (P < 0.05) (Fig. 2a and Supplementary Dataset **S3**)  Supplementary Dataset S2B
Genes (102): ADAMTS1, ANXA1, ANXA2, APOE, ARPC1B, ASAH1, ATP6AP1, ATP6AP2, ATP6V1H, B2M, B3GNT2, BOC, CANX, CD47, CD63, CD81, CDH13, CDH19, CDH2, CHMP2A, CHSY3, CLTA, CLTB, CNTFR, CTSB, CTSD, CTSL, CTSZ, DAG1, DCT, DCTN3, ECI1, ENPP2, ETFA, EXTL2, FN1, FTH1, GALNT1, GFPT1, GLB1, GNG12, GPNMB, GRPEL1, GUSB, HEXA, HEXB, HSPD1, IDH3A, IGFBP4, IL1RAP, ITGA6, L1CAM, LAMA4, LAMB1, LAMC1, LNPEP, MAN2A1, MASP1, MBTPS1, MCAM, MDH2, MGAT4A, MOGS, MVB12B, NAGLU, NCAM1, NPC2, NRP2, P4HB, PACSIN2, PCDH7, PCOLCE, PCSK9, PFKP, PLOD3, PLXNA1, PLXND1, PROS1, RPL28, RPLP2, SEC13, SEMA6A, SH3GL1, SLC1A5, SLC2A1, SLC3A2, SLC7A1, SPARC, SQSTM1, ST3GAL4, ST3GAL6, SUMF1, TIMP1, TINAGL1, TPM1, TPM3, TPR, TSPAN14, TTYH2, UGGT1, VPS4A, VPS4B

Column: 41598_2024_51427_MOESM4_ESM.xlsx-2_Downreg_shMfn1DMSOvsshScrDMSO-Unnamed_11
Caption: proteins and non-senescent cells (66 proteins) (P < 0.05) (Fig. 2a and Supplementary Dataset **S3**)  Supplementary Dataset S2B
Genes (82): ANXA2, APOE, ARPC1B, ASAH1, ATP1B3, ATP6AP1, ATP6V1H, B2M, B4GALT5, C1QBP, CANX, CD44, CD81, CDH13, CDH19, CHMP2A, CLSTN1, CLTA, CLTB, CPE, CRLF1, CTSB, CTSL, CTSZ, DAG1, DCTN3, ECM1, GAA, GALNT1, GAS1, GFPT1, GLB1, GM2A, GNG12, GNS, GOT2, GPNMB, GUSB, HEXA, HEXB, HSPD1, IDH3A, ITGA6, KIF14, L1CAM, LAMA4, LAMC1, MASP1, MCAM, MGAT4A, MGAT5, MOGS, MVB12B, NCAM1, NID1, NRCAM, PCSK9, PLOD1, PLOD2, PLTP, PLXND1, ROBO1, RPL28, RPLP2, SEC13, SERPINC1, SGSH, SLC1A5, SLC2A1, SLC3A2, SPARC, SQSTM1, ST3GAL4, ST3GAL6, STAM2, TINAGL1, TPM3, TPR, UGGT1, VDAC1, VPS4A, VPS4B

Column: 41598_2024_51427_MOESM4_ESM.xlsx-2_Downreg_shMfn1DMSOvsshScrDMSO-Unnamed_12
Caption: proteins and non-senescent cells (66 proteins) (P < 0.05) (Fig. 2a and Supplementary Dataset **S3**)  Supplementary Dataset S2B
Genes (70): ADAMTS4, ANXA1, APLP2, APOE, ARPC1B, B2M, B3GNT2, B4GALT5, C1QBP, CANX, CDH13, CHMP2A, CHSY3, CLSTN1, CLTA, CLTB, CTSB, CTSD, CTSZ, DCTN3, ECI1, FZD7, GAA, GALNT1, GFPT1, GLB1, GNG12, GNS, HEXA, HEXB, HSPD1, IFI30, ITGA6, LAMA4, LAMB1, LAMC1, LNPEP, MASP1, MCAM, MFGE8, MGAT4A, MOGS, MYL12A, NCAM1, NID1, P4HB, PCOLCE, PCSK9, PFKP, PLOD1, PLXNA1, PLXND1, ROBO1, RPL28, SGSH, SH3GL1, SLC2A1, SLC3A2, SLC7A1, SPARC, SQSTM1, ST3GAL4, ST3GAL6, STAM2, TINAGL1, TPM2, TPM3, TPR, TYRP1, VPS4A

Column: 41598_2024_51427_MOESM4_ESM.xlsx-2_Downreg_shMfn1DMSOvsshScrDMSO-Unnamed_13
Caption: proteins and non-senescent cells (66 proteins) (P < 0.05) (Fig. 2a and Supplementary Dataset **S3**)  Supplementary Dataset S2B
Genes (51): ADAM17, ADAMTS4, ANXA2, APOE, ARF6, ARPC1B, ATP1B3, B2M, B3GNT2, CD44, CD81, CDH19, CHMP2A, CLSTN1, CLTA, CTSL, CTSZ, DCTN3, DNAJC3, FN1, FUCA2, GFPT1, GNG12, GUSB, HEXA, HEXB, HSPD1, ITGA6, LAMB1, LAMC1, LRP6, LTBP3, MCAM, MOGS, MVB12B, NAALAD2, NAGLU, PCDH7, PCSK9, PLTP, PROS1, RPLP2, SERPINE2, SGSH, SH3GL1, SLC3A2, ST3GAL4, ST3GAL6, STAM2, TPM1, VPS4A

Column: 41598_2024_51427_MOESM4_ESM.xlsx-2_Downreg_shMfn1DMSOvsshScrDMSO-Unnamed_14
Caption: proteins and non-senescent cells (66 proteins) (P < 0.05) (Fig. 2a and Supplementary Dataset **S3**)  Supplementary Dataset S2B
Genes (41): ADAMTS1, ADAMTS4, ANXA6, APLP2, ARPC1B, B4GALT5, CD44, CD47, CDH2, CHMP2A, CHST12, CLSTN1, CLTA, CLTB, CTSL, DCTN3, DNASE2, FN1, GNS, GOT2, HEXA, HEXB, IL1RAP, ITM2B, KIF14, LAMB1, LAMC1, LNPEP, MAN2A1, MOGS, MOV10, P4HB, PLOD1, PROS1, RPL28, RPLP2, SERPINC1, SH3GL1, SLC2A1, SQSTM1, VPS4A

Column: 41598_2024_51427_MOESM4_ESM.xlsx-2_Downreg_shMfn1DMSOvsshScrDMSO-Unnamed_15
Caption: proteins and non-senescent cells (66 proteins) (P < 0.05) (Fig. 2a and Supplementary Dataset **S3**)  Supplementary Dataset S2B
Genes (44): ADAMTS1, ARF6, ARPC1B, ATP1B3, ATP6V1H, B4GALT5, CDH19, CDH2, CLSTN1, CLTA, CLTB, CST3, CTSL, CTSZ, CXCL10, DAG1, DCTN3, DNASE2, ETFA, EXTL2, FN1, GLB1, GNS, IFI30, KIF14, L1CAM, LAMC1, LRP6, MAN2A1, MGAT5, NID1, OS9, P4HB, PCDH7, PCSK9, PLTP, PROS1, SGSH, SLC1A5, SLC2A1, SLC3A2, SORBS1, ST3GAL4, SUMF1

Column: 41598_2024_51427_MOESM4_ESM.xlsx-2_Downreg_shMfn1DMSOvsshScrDMSO-Unnamed_16
Caption: proteins and non-senescent cells (66 proteins) (P < 0.05) (Fig. 2a and Supplementary Dataset **S3**)  Supplementary Dataset S2B
Genes (36): ADAMTS1, ADAMTS4, ANXA5, B2M, B4GALT5, CD44, CLSTN1, CLTA, CLTB, CTSB, CTSD, DAG1, DPP7, GNS, HSPE1, IL1RAP, KIF14, LAMB1, MAN2A1, MGAT4A, MGAT5, MOGS, MYL12A, PROS1, RPL28, SGSH, SLC3A2, SORBS1, ST3GAL4, SUMF1, TF, TIMP2, TOLLIP, TPR, UNC5C, VAMP8

Column: 41598_2024_51427_MOESM4_ESM.xlsx-2_Downreg_shMfn1DMSOvsshScrDMSO-Unnamed_17
Caption: proteins and non-senescent cells (66 proteins) (P < 0.05) (Fig. 2a and Supplementary Dataset **S3**)  Supplementary Dataset S2B
Genes (29): ADAM17, ADAMTS4, ANLN, B3GNT2, C1QBP, CANX, CLTA, CTSB, CTSL, CTSO, CTSZ, DAG1, FN1, GLB1, GM2A, GNS, IFI30, LAMB1, LAMC1, LAMP1, MGAT4A, MVB12B, MYL12A, NAGLU, QSOX1, RPLP2, SGSH, SLC1A5, TIMP1

Column: 41598_2024_51427_MOESM4_ESM.xlsx-2_Downreg_shMfn1DMSOvsshScrDMSO-Unnamed_18
Caption: proteins and non-senescent cells (66 proteins) (P < 0.05) (Fig. 2a and Supplementary Dataset **S3**)  Supplementary Dataset S2B
Genes (27): ADAMTS1, ATP6V1H, C1QBP, CANX, CTSD, CTSL, CXCL10, DNAJC3, GALNS, GLB1, GM2A, GNG12, GNS, HSPE1, IL1RAP, LAMC1, LAMP2, LNPEP, MAN2A1, MANF, MGAT5, NAGLU, RPLP2, ST3GAL4, ST3GAL6, TIMP1, TPR

Column: 41598_2024_51427_MOESM4_ESM.xlsx-2_Downreg_shMfn1DMSOvsshScrDMSO-Unnamed_19
Caption: proteins and non-senescent cells (66 proteins) (P < 0.05) (Fig. 2a and Supplementary Dataset **S3**)  Supplementary Dataset S2B
Genes (29): ADAM17, ANLN, APOE, CANX, CD44, CHST12, CHSY3, CST3, CTSL, DAG1, ENPP2, FTH1, GNS, GPD1, IFI30, L1CAM, LAMC1, MANF, MGAT4A, P4HB, PHB2, PLXNA1, QSOX1, RAB2A, RPLP2, ST3GAL4, TCN2, TF, TPR

Column: 41598_2024_51427_MOESM4_ESM.xlsx-2_Downreg_shMfn1DMSOvsshScrDMSO-Unnamed_20
Caption: proteins and non-senescent cells (66 proteins) (P < 0.05) (Fig. 2a and Supplementary Dataset **S3**)  Supplementary Dataset S2B
Genes (29): ADAMTS1, ATP6V1H, B2M, C1QBP, CANX, CHMP2A, CTSB, CTSO, DPP7, GUSB, LAMP2, MAN2B2, MVB12B, MYL12A, MYL6, NAGLU, NSF, PPT1, RPL28, RPLP2, SLC7A1, SQSTM1, ST3GAL4, STAM2, TF, TIMP1, TIMP2, TOLLIP, VAMP8

Column: 41598_2024_51427_MOESM4_ESM.xlsx-2_Downreg_shMfn1DMSOvsshScrDMSO-Unnamed_21
Caption: proteins and non-senescent cells (66 proteins) (P < 0.05) (Fig. 2a and Supplementary Dataset **S3**)  Supplementary Dataset S2B
Genes (27): ADAMTS1, ARF6, ARSA, AZGP1, B2M, BOC, C1QBP, CA6, CANX, CD44, CD9, CDH2, CHMP2A, CRLF1, CTSD, FAM3C, GLB1, LAMP1, LAMP2, MASP1, NCAM1, PACSIN2, ROBO1, SQSTM1, ST3GAL4, TF, TIMP2

Column: 41598_2024_51427_MOESM4_ESM.xlsx-2_Downreg_shMfn1DMSOvsshScrDMSO-Unnamed_22
Caption: proteins and non-senescent cells (66 proteins) (P < 0.05) (Fig. 2a and Supplementary Dataset **S3**)  Supplementary Dataset S2B
Genes (25): ANGPT2, APOE, B2M, B4GALT5, CD9, CTSB, CTSD, DAG1, GLB1, GM2A, GUSB, MAN2A1, MAP4K4, MASP1, MGAT4A, MYL6, PLXNA1, QSOX1, SEC13, SH3GL1, ST3GAL6, TAGLN2, TF, TIMP1, TPR

Column: 41598_2024_51427_MOESM4_ESM.xlsx-2_Downreg_shMfn1DMSOvsshScrDMSO-Unnamed_23
Caption: proteins and non-senescent cells (66 proteins) (P < 0.05) (Fig. 2a and Supplementary Dataset **S3**)  Supplementary Dataset S2B
Genes (22): AGA, ANXA2, B2M, CA14, CDH2, CTSD, CTSL, DAG1, FTH1, IFNAR2, IGFBP4, NCAM1, OS9, QSOX1, RAB2A, RPLP2, SH3GL1, SPARCL1, ST3GAL4, STAM2, TAGLN2, UGGT1

Column: 41598_2024_51427_MOESM4_ESM.xlsx-2_Downreg_shMfn1DMSOvsshScrDMSO-Unnamed_24
Caption: proteins and non-senescent cells (66 proteins) (P < 0.05) (Fig. 2a and Supplementary Dataset **S3**)  Supplementary Dataset S2B
Genes (17): APLP2, B3GNT2, B4GALT5, BOC, CTSB, FAM3C, FTH1, GUSB, IDH3A, MVB12B, NPC2, NSF, NUCB1, QSOX1, RPLP2, SEC13, TIMP1

Column: 41598_2024_51427_MOESM4_ESM.xlsx-2_Downreg_shMfn1DMSOvsshScrDMSO-Unnamed_25
Caption: proteins and non-senescent cells (66 proteins) (P < 0.05) (Fig. 2a and Supplementary Dataset **S3**)  Supplementary Dataset S2B
Genes (17): ANXA1, ARSA, B2M, DAG1, FN1, FTH1, LAMP2, MOGS, P4HB, PACSIN2, PCDH7, PDCD6IP, PLXNA1, QSOX1, SEC13, ST3GAL6, TIMP1

Column: 41598_2024_51427_MOESM4_ESM.xlsx-2_Downreg_shMfn1DMSOvsshScrDMSO-Unnamed_26
Caption: proteins and non-senescent cells (66 proteins) (P < 0.05) (Fig. 2a and Supplementary Dataset **S3**)  Supplementary Dataset S2B
Genes (18): ANXA5, APOE, ATP6AP1, ATP6V1H, B2M, CHMP2A, CTSD, FAM3C, FZD7, GALNT1, MAN2B1, NRCAM, PCOLCE, RPLP2, SEC13, SH3GL1, SUMF1, TIMP2

Column: 41598_2024_51427_MOESM4_ESM.xlsx-2_Downreg_shMfn1DMSOvsshScrDMSO-Unnamed_27
Caption: proteins and non-senescent cells (66 proteins) (P < 0.05) (Fig. 2a and Supplementary Dataset **S3**)  Supplementary Dataset S2B
Genes (19): ATP6V1H, CHSY3, CTSB, DNAJC3, DNASE2, FN1, GAA, GALNT1, IFNAR2, IGFBP4, LAMB1, LNPEP, NCAM1, PLXNA1, QSOX1, SQSTM1, TIMP1, TPM3, VDAC1

Column: 41598_2024_51427_MOESM4_ESM.xlsx-2_Downreg_shMfn1DMSOvsshScrDMSO-Unnamed_28
Caption: proteins and non-senescent cells (66 proteins) (P < 0.05) (Fig. 2a and Supplementary Dataset **S3**)  Supplementary Dataset S2B
Genes (19): ADAM17, APLP2, APOD, ATP1B3, CANX, CD44, CTSA, GUSB, MOGS, MYL6, NRCAM, P4HB, QSOX1, RPL28, SEC13, STAM2, SUMF1, TIMP1, VAMP8

Column: 41598_2024_51427_MOESM4_ESM.xlsx-2_Downreg_shMfn1DMSOvsshScrDMSO-Unnamed_29
Caption: proteins and non-senescent cells (66 proteins) (P < 0.05) (Fig. 2a and Supplementary Dataset **S3**)  Supplementary Dataset S2B
Genes (18): ADAM17, AGA, APOE, ARF6, ARSA, ATP1B3, ATP6AP2, CD44, CRLF1, GUSB, ITGA6, L1CAM, MFGE8, MINPP1, NCAM1, PDCD6IP, SPARCL1, TF

Column: 41598_2024_51427_MOESM4_ESM.xlsx-2_Downreg_shMfn1DMSOvsshScrDMSO-Unnamed_30
Caption: proteins and non-senescent cells (66 proteins) (P < 0.05) (Fig. 2a and Supplementary Dataset **S3**)  Supplementary Dataset S2B
Genes (15): B2M, B3GNT2, CD47, CHMP2A, DCT, GNG12, GUSB, MOGS, NHLRC3, P4HB, PFKP, RASA3, RPL28, SH3GL1, TPM3
